Source: Rummagene, which extracts columns of genes from supplementary tables. Genes are given as human symbols even where the study used another organism, and not in the table's order.

Genes (12): CXCR3 CCL7 CCL3 CCR2 CX3CR1 IL6 CCR5 GZMB CCL2 CCL5 CCL4 CXCL1
Column: ppat.1006258.s007.xlsx-Sheet1-Gene
Caption: to mock control. The sequences of primers used in the study are listed in **S3 Table**  Sequences of qRT PCR primers used in the study.(XLSX)  Click here for additional data file

Paper: PMC5373643
